Paper: PMC8848837
Source: Rummagene, which extracts columns of genes from supplementary tables. Genes are given as human symbols even where the study used another organism, and not in the table's order.

Column: SC-013-D1SC06256E-s002.xlsx-Sheet1-Table_S1_List_of_identified_nuclear_substrate_proteins_for_PARP1_in_HEK293T_cell_lysates
Genes (72): ALYREF ANP32A APEX1 CPSF6 DDB1 DDX17 DDX39B DDX3X EIF5A G3BP1 H1-3 H2BC15 H4C1 HDAC2 HDLBP HMGA1 HMGA2 HNRNPA0 HNRNPAB HNRNPC HNRNPD HNRNPDL HNRNPF HNRNPH3 HNRNPM HUWE1 IGF2BP1 ILF2 LBR LRPPRC LUC7L2 MCM2 MCM3 MCM6 NDRG1 PA2G4 PABPC1 PARP1 PCBP2 PRKDC PRMT1 PSMD3 RPL10 RPL12 RPL22 RPL23 RPL23A RPL3 RPL30 RPL4 RPL5 RPL7 RPLP0 RPS11 RPS14 RPS16 RPS2 RPS27A RPS3 RPS6 SERBP1 SND1 SRSF1 SRSF3 SRSF7 STIP1 STRAP SUB1 TARDBP TMPO XRCC5 XRCC6
